Paper: PMC6017720
Source: Rummagene, which extracts columns of genes from supplementary tables. Genes are given as human symbols even where the study used another organism, and not in the table's order.

Column: molecules-23-00331.nxml--ABC_Gene
Caption: and antiviral chemotherapeutics, and named “multidrug ABC transporters”. Their current nomenclature is presented in **Table 1**  Multidrug resistance associated ABC protein nomenclatureABCB1ABCC1ABCC2ABCC3ABCC4ABCC5ABCC6ABCC10ABCC11ABCC12ABCG2
Genes (11): ABCG2, ABCC4, ABCC6, ABCC5, ABCC1, ABCB1, ABCC12, ABCC11, ABCC10, ABCC3, ABCC2
